Paper: PMC13587246
Source: Rummagene, which extracts columns of genes from supplementary tables. Genes are given as human symbols even where the study used another organism, and not in the table's order.

Column: v1.xml-Table_1-Gene
Genes (5): CPT1A, RARA, ABCG1, CETP, SREBF1
